Paper: PMC10781976
Gene lists read by software from the paper's tables and supplementary files (Rummagene). Names were converted to human gene symbols, whatever the organism studied; row order is not kept.

Column: 41598_2023_Article_50351.nxml--Nearby_gene
Caption: We identified 2**1**  Summary information on SNPs associated with dark chocolate intake in the Mendelian randomization analysesPRSS38DPYDNCKAP5SORCS2MAT2BSNCAIPPARK2SRSF3ADGBSLC2A12RPS6KA2LSMEM1RP11-507K12.1NCALDGATA3KCNMA1ACER3KLHL1PCDH9SERPINB8KIAA1671
Genes (20): ACER3, ADGB, DPYD, GATA3, KCNMA1, KIAA1671, KLHL1, LSMEM1, MAT2B, NCALD, NCKAP5, PCDH9, PRKN, PRSS38, RPS6KA2, SERPINB8, SLC2A12, SNCAIP, SORCS2, SRSF3
